Paper: PMC11816367
Source: Rummagene, which extracts columns of genes from supplementary tables. Genes are given as human symbols even where the study used another organism, and not in the table's order.

Column: foods-14-00464.nxml-Table_2-Formulation_Classification
Genes (8): F8 F9 F10 F12 F2 F5 F3 F7
